Paper: PMC7821154
Gene lists read by software from the paper's tables and supplementary files (Rummagene). Names were converted to human gene symbols, whatever the organism studied; row order is not kept.

Column: GLIA-69-655.nxml--Gene
Caption: changes the cerebral gene expression of the selected trophic factors (i.e., IGF1, EGF, GCSF (CSF**3**)  Trophic gene expression changes in dWMI animals after MSC treatment versus vehicle treatmentIGF1RostralCaudalCerebellumEGFIL11LIFGCSFCXCL12
Genes (6): IL11, IL10, EGF, LIF, CXCL12, IGF1
